Paper: PMC5282738
Source: Rummagene, which extracts columns of genes from supplementary tables. Genes are given as human symbols even where the study used another organism, and not in the table's order.

Column: 12890_2017_371_MOESM3_ESM.docx-0-Gene
Genes (39): KMT2C, NCOA6, SETD5, RPS6KA5, HDAC3, SETD6, NSD1, KAT8, HDAC11, DNMT3A, EP300, ASH1L, MYSM1, USP21, NEK6, HDAC6, KDM1A, HDAC8, KDM6B, KMT5B, SETD1A, SETD2, KDM4A, AURKC, KDM4C, SETD3, RPS6KA3, CDYL, PRMT3, SETD4, KDM5B, KAT2A, KMT5A, DOT1L, NCOA3, KAT6A, MBD2, ESCO1, HDAC1

Column: 12890_2017_371_MOESM1_ESM.docx-0-Gene
Genes (85): DNMT3B, HDAC6, KMT5B, PAK1, NCOA3, UBE2B, HDAC9, SETD2, KMT2A, SETD6, AURKC, CDYL, KMT2C, SUV39H1, HDAC3, ESCO2, KAT2A, HDAC1, AURKB, SETD3, SETD1B, SETDB2, RNF2, KAT2B, RPS6KA3, HDAC7, NCOA1, KAT6B, ESCO1, ATF2, USP22, KMT2E, HDAC4, KDM6B, KAT7, RNF20, PRMT2, SETD7, MYSM1, NCOA6, DNMT3A, PRMT8, USP21, SETDB1, CREBBP, PRMT1, USP16, KDM4A, PRMT7, NSD1, CARM1, HDAC2, SETD5, NSD2, MBD2, HDAC8, RPS6KA5, KDM5C, KAT8, KDM5B, SETD1A, HDAC5, KDM1A, HDAC11, ASH1L, NEK6, UBE2A, SMYD3, CIITA, PRMT3, KAT6A, KDM4C, DZIP3, EHMT2, DNMT1, PRMT6, HDAC10, DOT1L, KAT5, AURKA, KMT5A, HAT1, PRMT5, EP300, SETD4

Column: 12890_2017_371_MOESM2_ESM.docx-0-Airway_Epithelial_Cells
Genes (5): GAPDH, B2M, ACTB, RPL13A, HPRT1

Column: 12890_2017_371_MOESM4_ESM.docx-0-Gene
Genes (6): SUV39H1, EP300, AURKA, EHMT2, DZIP3, CREBBP
